Gene lists read by software from the paper's tables and supplementary files (Rummagene). Names were converted to human gene symbols, whatever the organism studied; row order is not kept.

Genes (2107): AARS2, AARSD1, AASDH, ABCA1, ABCA10, ABCA6, ABCA7, ABCA9, ABCB6, ABCC10, ABCC2, ABCC5, ABCC9, ABCD4, ABHD1, ABHD10, ABHD16A, ABHD6, ABLIM3, ABR, ABRAXAS1, ABTB1, ACACB, ACAD10, ACBD4, ACCS, ACE, ACIN1, ACOT2, ACP6, ACSF2, ACSL6, ACSM5, ACTG2, ACTMAP, ACVR1B, ACVR2A, ACVR2B, ADA, ADAM33, ADAMTS13, ADAR, ADARB2, ADCY2, ADGRA3, ADGRG1, ADGRG6, ADH1C, ADIPOR2, ADNP, ADRA2B, ADSL, AFTPH, AGA, AGAP1, AGAP4, AGAP6, AGBL5, AGGF1, AGK, AGO1, AGPAT3, AGTPBP1, AGTR1, AKAP1, AKAP10, AKAP13, AKAP7, AKAP8, AKAP9, AKIP1, AKR7A3, AKT2, ALAD, ALDH1L2, ALDH5A1, ALDH6A1, ALDH8A1, ALG10B, ALKBH6, ALPK1, ALS2CL, AMDHD2, AMER1, AMIGO1, AMMECR1, ANAPC16, ANAPC4, ANGEL1, ANGPT1, ANK3, ANKFY1, ANKHD1-EIF4EBP3, ANKMY1, ANKRD11, ANKRD12, ANKRD23, ANKRD36C, ANKRD39, ANKRD46, ANKRD6, ANKS1A, ANKS6, ANKZF1, ANO5, ANOS1, AP1S3, AP2B1, AP3M2, APBA1, APC, APCDD1, APH1B, APOL6, APPBP2, APPL1, APPL2, AQP4, AQP7, ARAP1, ARFIP1, ARHGAP18, ARHGAP19, ARHGAP28, ARHGEF10L, ARHGEF3, ARHGEF37, ARHGEF9, ARID3B, ARID4A, ARID5B, ARK2C, ARL10, ARL6IP1, ARMCX5, ARPIN, ARRDC2, ARSK, ART1, ART3, ART5, ARX, ASB10, ASB11, ASB14, ASB15, ASB16, ASB18, ASB4, ASB7, ASB8, ASF1A, ASH2L, ASPA, ASTN2, ASXL1, ASXL2, ATF6B, ATF7, ATF7IP, ATG16L1, ATG4C, ATOSA, ATP13A5, ATP1A2, ATP1B4, ATP2A1, ATP2B2, ATP6V0A1, ATP6V1A, ATP6V1C1, ATP6V1H, ATXN3, ATXN7L2, AVIL, AVL9, AXIN2, B3GALT1, B3GLCT, B4GALNT3, B4GAT1, BAAT, BACE1, BAG4, BAHCC1, BANP, BARD1, BAZ2B, BBC3, BBIP1, BBOF1, BBS4, BCAS1, BCAS2, BCAS3, BCKDHB, BCL2, BCL6B, BCL7A, BCLAF3, BDH1, BEND5, BFAR, BHLHE41, BICC1, BICRAL, BLOC1S3, BLOC1S5, BLTP1, BOD1L1, BOLL, BPNT1, BRCA1, BRD3, BRD3OS, BRD8, BROX, BSCL2, BTBD8, BTG2, BTN2A1, BUD13, C10orf71, C10orf88, C12orf76, C14orf39, C14orf93, C15orf40, C15orf62, C16orf86, C17orf113, C17orf67, C1QTNF3, C1orf162, C20orf96, C21orf58, C2CD5, C5orf15, C9orf85, CA4, CA5B, CACNA1S, CACNA2D2, CACNG1, CACNG6, CACNG8, CAD, CALCOCO1, CAMK2G, CAPN1, CAPRIN1, CAPRIN2, CARF, CASP2, CASP6, CASP8AP2, CASP9, CASTOR2, CBFA2T2, CBLL1, CBLN1, CBX5, CBX7, CC2D1A, CCDC110, CCDC112, CCDC121, CCDC127, CCDC14, CCDC146, CCDC17, CCDC180, CCDC186, CCDC192, CCDC28A, CCDC32, CCDC43, CCDC51, CCDC6, CCDC62, CCDC66, CCDC77, CCDC85C, CCDC9B, CCER2, CCNG2, CCNL2, CCP110, CCS, CCT6B, CD109, CD38, CDC23, CDCA7L, CDH15, CDH23, CDHR5, CDK5RAP2, CDKN1B, CDKN1C, CDNF, CEBPB, CECR2, CELF4, CELSR2, CEMIP, CENPC, CEP104, CEP120, CEP126, CEP131, CEP162, CEP192, CEP250, CEP290, CEP295, CEP57, CEP57L1, CEP72, CEP85, CEP95, CEPT1, CFAP263, CFAP44, CFAP53, CFAP70, CFAP97, CHAD, CHAF1A, CHAF1B, CHAMP1, CHD2, CHD8, CHRNA10, CHST9, CIART, CILK1, CIROZ, CIRSR, CISD2, CIZ1, CLASP2, CLCN1, CLCN2, CLCN3, CLCN4, CLEC2D, CLK1, CLK3, CLK4, CLMN, CLN3, CLN6, CLP1, CLSTN1, CMBL, CMTR2, CNNM2, CNOT3, CNOT8, CNP, CNST, CNTRL, COG2, COG8, COL24A1, COL28A1, COL4A3, COL4A4, COL4A5, COL4A6, COQ6, COQ7, COX11, COX18, COX19, CPEB3, CPED1, CPNE1, CPNE3, CPT1A, CPTP, CRB1, CRBN, CREB1, CREB3L4, CREBL2, CREBRF, CRIPT, CRLF3, CROCC, CROT, CRY2, CRYBG1, CRYGS, CSAD, CSF3, CSNK1G1, CSPP1, CSTF1, CTC1, CTCF, CTDSP2, CTDSPL2, CTH, CTIF, CTPS2, CTSA, CTSC, CTSF, CTXN3, CUBN, CUEDC1, CUL4B, CUL7, CUL9, CX3CR1, CXCR6, CXXC5, CXorf38, CYB561D1, CYB5D2, CYB5R2, CYB5R4, CYB5R5, CYP17A1, CYP2E1, CYP3A43, CYP4X1, CYREN, DAB2IP, DACH1, DAPK1, DAPK2, DBP, DBR1, DBT, DCAF10, DCAF15, DCAF16, DCAF4L1, DCAF7, DCAF8, DCP1B, DCP2, DCPH1, DCT, DCUN1D1, DCUN1D4, DDB2, DDHD2, DDI2, DDIAS, DDIT4, DDOST, DEF8, DENND2C, DENND3, DENND6A, DEPDC5, DEPDC7, DFFB, DGCR2, DHX40, DHX57, DIXDC1, DLAT, DLL4, DMRTA1, DNAAF9, DNAH11, DNAH3, DNAJC16, DNAJC17, DNAJC24, DNAL1, DNALI1, DNASE1, DNASE1L1, DNHD1, DNMT3A, DNMT3B, DOCK4, DOK3, DOLPP1, DORIP1, DPAGT1, DPH1, DPP6, DRC11L, DRD4, DSN1, DTNBP1, DTWD1, DUSP1, DUSP11, DUSP19, DUSP7, DVL2, DYRK1B, DYRK2, EBF3, ECHDC2, EDA, EDRF1, EEF1AKMT3, EEF2K, EFCAB7, EFHC1, EFHD1, EGFR, EGR1, EHMT2, EID2B, EIF3CL, EIF4ENIF1, ELF2, ELMO2, ELMOD2, ELOA, EMC10, EMILIN3, EML1, EN1, ENAM, ENPP4, ENPP5, ENTREP1, EPB41L1, EPDR1, EPHB1, EPHX2, ERBB2, ERBB3, ERBIN, ERCC2, ERCC3, ERCC4, ERCC6, ERF, ERG28, ERI2, ERLIN2, ERMAP, ERMARD, ESR1, ESR2, ESRP2, ETAA1, ETFBKMT, EXD2, EXOC6, EXOSC10, EXTL2, EYA3, EYS, EZH1, FAABTP, FAAH, FAM117B, FAM131B, FAM135A, FAM13C, FAM161A, FAM168A, FAM184B, FAM186A, FAM193B, FAM217B, FAM220A, FAM227B, FAM229A, FAM47E, FAM50B, FAM53C, FAM76A, FAM76B, FAM78A, FAM78B, FANCE, FANCM, FASTKD1, FASTKD3, FAXDC2, FBRS, FBXL13, FBXL19, FBXL20, FBXL22, FBXL4, FBXO32, FBXO46, FBXO48, FBXO8, FBXW8, FDFT1, FGD4, FHIP1B, FHL3, FIGN, FIGNL1, FILIP1L, FKBP15, FKBP9, FKBPL, FLVCR2, FMO2, FNBP4, FOS, FOSB, FOXJ2, FOXN2, FOXO3, FOXP2, FOXRED2, FPGT, FPGT-TNNI3K, FRAT1, FRK, FRMD1, FRMPD1, FRY, FSBP, FSIP2, FTO, FUCA1, FUNDC1, FUZ, FXN, FYCO1, FZD3, FZD4, FZD7, FZR1, GAA, GAB1, GADD45G, GALC, GALM, GALNT15, GARRE1, GAS2L2, GATAD2B, GBF1, GBX1, GCC1, GCC2, GCHFR, GDF9, GDPD3, GDPD5, GEN1, GGNBP2, GHR, GIGYF1, GINS1, GK5, GLCCI1, GLCE, GLMP, GMCL1, GMPR2, GNAI3, GNAL, GNAO1, GNE, GNRH1, GOLGA1, GOLGA5, GOLGA8H, GOLPH3L, GPALPP1, GPATCH1, GPATCH8, GPD2, GPI, GPIHBP1, GPLD1, GPR180, GPR61, GPRASP3, GPRC5C, GPT, GPT2, GRAMD1B, GRAMD4, GREB1, GRM2, GRPEL2, GSTM2, GTF2E1, GTF2IRD1, GTF3C4, GTF3C5, GTPBP10, GTPBP3, GZF1, H6PD, HACD3, HAUS3, HAUS5, HAUS6, HBP1, HDAC11, HDAC6, HDAC8, HDGFL3, HEATR4, HEATR5B, HEATR6, HECTD3, HECW1, HEG1, HERC6, HERPUD1, HERPUD2, HES1, HEXA, HFM1, HIF1AN, HIF3A, HJV, HLCS, HLF, HMCN2, HMGCLL1, HMGCR, HMGXB4, HNRNPL, HNRNPLL, HOXA10, HOXA11, HOXA13, HOXA3, HOXA4, HOXA5, HOXA9, HOXB3, HOXB4, HOXC10, HPN, HPS4, HPS6, HROB, HSF4, HSPBAP1, HYPK, ID1, ID2, ID3, IDH1, IER5, IFIT1, IFT140, IFT172, IFT27, IFT46, IFT70A, IFT81, IGFBP5, IGIP, IGSF9B, IKZF2, IKZF4, IL17D, IL18BP, IL33, IL34, INF2, ING2, ING4, INPPL1, INSIG2, INTS14, INTS3, INTS9, IP6K1, IP6K2, IP6K3, IQCE, IQCN, IQSEC1, IREB2, IRF2, IRF2BP2, IRS1, IRS2, ITFG1, ITFG2, ITGA3, ITGAD, ITIH2, ITIH6, ITM2B, ITPKB, JADE1, JADE2, JAKMIP3, JARID2, JCAD, JDP2, JKAMP, JMJD7-PLA2G4B, JPH2, JRKL, JUN, JUP, KANTR, KAT14, KAT7, KATNAL1, KBTBD13, KBTBD2, KBTBD3, KBTBD4, KBTBD7, KCNA2, KCNA7, KCNIP2, KCNJ2, KCNS3, KCNT1, KCTD18, KCTD21, KDM2B, KDM3B, KDM4A, KEAP1, KIAA0319L, KIAA0408, KIAA1143, KIAA1328, KIF3A, KIF3B, KIFAP3, KIZ, KLF15, KLF2, KLF4, KLF7, KLF8, KLF9, KLHDC1, KLHDC2, KLHDC3, KLHDC4, KLHDC9, KLHL12, KLHL17, KLHL20, KLHL21, KLHL23, KLHL24, KLHL27, KLHL28, KLHL30, KLHL33, KLHL36, KLHL38, KLHL7, KLKB1, KLLN, KMT2A, KMT5B, KNTC1, KRCC1, KREMEN1, KSR1, KY, L2HGDH, L3MBTL1, LAMA3, LAMB2, LAMP2, LBX1, LCOR, LDAF1, LDB1, LDB2, LDLRAD4, LDLRAP1, LEAP2, LEPROT, LGALS8, LGALSL, LGI1, LGR4, LGR5, LHX6, LIAS, LIME1, LIMK2, LIN52, LIN9, LIPT2, LLGL1, LMBRD1, LMF1, LMOD1, LMOD2, LMOD3, LNX1, LONRF1, LPCAT4, LRATD2, LRIG1, LRIG2, LRIT3, LRP6, LRRC14B, LRRC20, LRRC3, LRRC30, LRRC37B, LRRC3B, LRRC56, LRRC66, LRRC75B, LRRC8D, LRRK2, LRRN2, LRRTM4, LTA4H, LYSMD1, LZTFL1, LZTS2, MACO1, MADD, MAFB, MAGED1, MAGEE1, MAGEF1, MALT1, MAML3, MAMLD1, MAMSTR, MAN1B1, MAN2A2, MAP2K5, MAP2K6, MAP2K7, MAP3K11, MAP3K13, MAPKBP1, MARCHF6, MARCHF8, MARF1, MASP1, MASP2, MAST3, MAT2B, MAX, MB21D2, MBD5, MBD6, MBLAC2, MBTD1, MCC, MCEE, MCL1, MCM2, MCM5, MCM6, MCM8, MCM9, MCMDC2, MCOLN1, MDC1, MDFIC, MDN1, MEAK7, MED23, MED25, MED26, MEF2D, MEGF9, MEIS1, MEN1, MET, METTL17, METTL18, MFSD6, MFSD8, MGAT4A, MGME1, MIA2, MIB2, MICAL3, MIDEAS, MINDY1, MINK1, MINPP1, MITF, MKRN1, MKS1, MLEC, MLF1, MLH3, MLIP, MLYCD, MMP11, MMS19, MMUT, MN1, MOB3B, MOB3C, MOCS3, MOGAT1, MON1B, MORC3, MOSPD1, MOSPD2, MPHOSPH8, MPP7, MPV17L, MRNIP, MRO, MROH1, MRTFB, MS4A8, MSANTD1, MSANTD2, MSH6, MSL2, MSRB3, MST1R, MSTN, MTF1, MTF2, MTFR2, MTMR12, MTMR3, MTMR4, MTNAP1, MTRF1, MTSS1, MTUS1, MTX3, MUC6, MVB12B, MVK, MXD3, MXD4, MXRA8, MYADM, MYBPC1, MYH14, MYLIP, MYLK2, MYLK3, MYO5C, N4BP1, N4BP2L1, N4BP3, NAA40, NAA60, NAA80, NAGPA, NAPEPLD, NAT1, NBAS, NBEA, NBPF11, NBPF12, NBR1, NCAPD2, NCKIPSD, NCOA3, NCSTN, NDRG3, NEDD4L, NEDD9, NEIL1, NEK10, NEMP1, NEO1, NFATC2IP, NFE2L1, NFIA, NFIX, NFKBIA, NFKBID, NFRKB, NFXL1, NHLRC3, NIF3L1, NINJ1, NINL, NIPA1, NIPAL3, NKAIN2, NLRC4, NLRP1, NMNAT3, NOL4L, NOL9, NPHP1, NPHP3, NR1D1, NR1D2, NR2C1, NR2F2, NR3C2, NR4A1, NR4A2, NRBP2, NRDE2, NREP, NRG4, NRIP2, NSD1, NSD3, NSF, NSMF, NT5C3A, NT5DC1, NTF3, NUDCD2, NUDT12, NUDT16, NUDT19, NUDT5, NUMA1, NUP133, NUP155, NUP210, NUP62, NUSAP1, NVL, NXPE3, OARD1, OAT, OAZ2, OBI1, OBSL1, ODF2L, OGA, OGG1, OLFML1, OLFML2A, OLFML2B, OPHN1, OPLAH, ORC2, ORC5, ORC6, OSBP, OSBPL1A, OSGEPL1, OSGIN1, OTOGL, OVGP1, OXNAD1, OXSM, P2RX6, P2RY1, P2RY6, PAAF1, PAGE4, PAIP2B, PAK1, PALB2, PALD1, PAMR1, PAN2, PAN3, PANK1, PAPSS2, PAQR3, PAQR7, PARG, PARM1, PARN, PARP1, PARP10, PARP11, PARP15, PARP16, PARP3, PARP4, PARS2, PATZ1, PAX3, PAX5, PAX7, PAXIP1, PBXIP1, PCBD2, PCBP2, PCCA, PCDH12, PCDHGA1, PCF11, PCIF1, PCMTD1, PCNX2, PCYOX1, PDCL, PDE1A, PDE2A, PDE4A, PDE6C, PDIK1L, PDK2, PDP1, PDP2, PDSS2, PDZRN3, PELI3, PELP1, PER1, PER3, PEX1, PEX11A, PEX12, PEX5L, PFKFB1, PFKFB3, PFKFB4, PGAP2, PHACTR1, PHACTR2, PHF11, PHF14, PHF21A, PHF3, PHKA2, PHKG1, PHRF1, PIAS1, PIGB, PIGG, PIGV, PIGZ, PIK3C2B, PIK3CB, PIK3IP1, PIKFYVE, PIP4K2B, PIP4P2, PIP5K1B, PITX2, PITX3, PJVK, PKD1, PKD1L1, PLA2G4F, PLA2G6, PLAGL2, PLBD2, PLCD3, PLCD4, PLCG1, PLCL1, PLCL2, PLD1, PLD2, PLEKHF1, PLEKHG4B, PLEKHH1, PLEKHH3, PLEKHM3, PLGLB1, PLIN4, PLIN5, PLK1, PLPP7, PLXDC1, PLXNC1, PML, PNLDC1, PNPLA6, PNPLA7, PNRC1, POC5, POFUT1, POGZ, POLE, POLG2, POLH, POLI, POLL, POLM, POLN, POLR2B, POLR3B, POLR3F, POMT1, POU1F1, PPDPFL, PPFIA1, PPFIBP2, PPIH, PPIP5K2, PPL, PPM1H, PPM1K, PPP1R10, PPP1R15A, PPP1R21, PPP1R3E, PPP3CA, PPT2, PREX2, PRIM1, PRKCE, PRKCQ, PRKD2, PROSER1, PROX2, PRPF39, PRPH2, PRPSAP1, PRR12, PRR14L, PRR33, PRRG1, PRSS53, PRX, PSTPIP2, PTBP2, PTCD2, PTCH1, PTCH2, PTCHD1, PTER, PTGR3, PTP4A1, PTPRA, PTPRS, PUS7L, PWWP2A, PWWP3B, PXMP4, PYGO1, PYGO2, QNG1, QRICH1, R3HCC1L, RAB11FIP1, RAB12, RAB2B, RAB30, RAB38, RAB3A, RAB3D, RAB40C, RABGGTA, RABIF, RAD17, RAD52, RALGDS, RAPGEF3, RARG, RASA2, RASGEF1A, RASIP1, RASL12, RASSF4, RBAK, RBBP6, RBBP7, RBBP9, RBFOX2, RBL1, RBM26, RBM33, RBM38, RBM43, RBM4B, RBM5, RCL1, RCOR3, RCSD1, RECQL5, REEP1, REEP2, RELCH, RERE, RERGL, RESF1, REST, RET, RETREG1, RETREG3, RFC1, RFC5, RFESD, RFTN2, RFWD3, RFX1, RFX3, RFX7, RGMB, RGN, RGS9BP, RHBDF2, RHOB, RHOBTB1, RHOJ, RHOQ, RHOT1, RIC3, RIMOC1, RIN2, RIPOR3, RMI1, RNF121, RNF123, RNF13, RNF138, RNF150, RNF170, RNF19B, RNF20, RNF213, RNF4, RNF44, RORC, ROS1, RPA1, RPP14, RPRD2, RPS6KA2, RREB1, RSF1, RSPRY1, RSRP1, RSU1, RTF1, RUNDC1, RXRA, RYR1, S100PBP, SAMD13, SAMTOR, SAP130, SASS6, SATB1, SAXO6, SCAP, SCARB1, SCARF1, SCART1, SCGB2B2, SCN2B, SCN4A, SCNN1D, SCP2, SCUBE3, SCYL3, SDHA, SDK2, SDR9C7, SEC14L1, SEC14L5, SEC22A, SEC24B, SEC31B, SELENOP, SEMA3B, SEMA3F, SEMA4B, SEMA4C, SEMA6A, SENP7, SENP8, SEPSECS, SEPTIN1, SERTAD3, SESN1, SETD1A, SETD1B, SETD2, SETD5, SETD6, SETDB1, SFXN1, SGCB, SGCD, SGCG, SGF29, SGPL1, SGSM2, SGTB, SH2D3C, SH3BGRL2, SH3BGRL3, SH3BP2, SH3YL1, SHC4, SHCBP1, SHLD1, SHMT1, SIAH2, SIDT1, SIDT2, SIM2, SIN3A, SIN3B, SIRT4, SIRT7, SIX1, SKIDA1, SKP2, SLC12A2, SLC12A6, SLC13A4, SLC15A2, SLC16A8, SLC18B1, SLC19A2, SLC1A7, SLC23A2, SLC24A1, SLC25A12, SLC25A25, SLC25A33, SLC25A34, SLC25A40, SLC25A45, SLC26A6, SLC27A1, SLC29A1, SLC29A2, SLC2A11, SLC2A4, SLC30A1, SLC30A7, SLC33A1, SLC35A5, SLC35B4, SLC35E2B, SLC35E3, SLC37A4, SLC38A2, SLC38A3, SLC38A4, SLC38A6, SLC38A9, SLC39A11, SLC39A9, SLC43A1, SLC43A2, SLC44A2, SLC45A3, SLC46A1, SLC46A3, SLC4A11, SLC4A2, SLC6A1, SLC6A20, SLC6A6, SLC7A2, SLC7A8, SLC9A7, SLC9A8, SLCO1C1, SLIT1, SLX4, SLX4IP, SMAD7, SMARCA2, SMARCAD1, SMARCAL1, SMARCC2, SMARCD2, SMC3, SMCO1, SMCR8, SMG8, SMIM10L2A, SMIM10L2B, SMIM14, SMIM7, SMO, SMOC1, SMTN, SMYD4, SNAI3, SNAPC1, SNAPC3, SNAPC4, SNED1, SNPH, SNRNP48, SNTB1, SNUPN, SNX15, SNX21, SNX27, SNX30, SOBP, SORBS3, SOX13, SOX15, SOX18, SOX6, SP1, SP4, SPATA2, SPATA25, SPATA6, SPATA7, SPATS2, SPDL1, SPDYE2B, SPDYE3, SPIB, SPIN3, SPMIP4, SPOP, SPOPL, SPPL2B, SPTLC1, SPTLC3, SPX, SRD5A1, SREK1IP1, SRGAP3, SSBP2, SSBP3, SSH2, ST6GAL1, STAG3, STARD7, STARD9, STAT2, STEAP1B, STEAP3, STIM1, STIM2, STIMATE, STIMATE-MUSTN1, STK35, STK36, STK4, STRADA, STT3A, STUM, STX16, STX7, STXBP3, SUFU, SUMF2, SUOX, SUPT16H, SUPT20H, SYNE2, SYNM, SYNRG, SYPL2, SYTL3, SYTL4, SZT2, TAB1, TADA1, TAF6L, TAF8, TAL1, TAMALIN, TAPBPL, TARBP1, TARS2, TAS1R3, TAS2R20, TAS2R4, TAS2R5, TASOR, TATDN3, TBC1D17, TBC1D24, TBC1D31, TBC1D3E, TBC1D4, TBC1D5, TBCK, TBL1XR1, TBP, TCAIM, TCEA3, TCEANC, TCEANC2, TCF20, TCTN1, TCTN2, TDRD6, TEF, TENT2, TENT5C, TERF1, TESC, TESK2, TET1, TET2, TEX264, TEX52, TFAP4, TFB2M, TFCP2, TFDP2, TFEB, TFIP11, TGFBR3, TGFBRAP1, TGM1, THAP8, THBS3, THRA, THSD4, THSD7A, TIAL1, TIGD2, TIPE1, TIRAP, TLE1, TLL2, TLN2, TM6SF1, TM7SF3, TMCC2, TMED8, TMEM101, TMEM106C, TMEM120B, TMEM127, TMEM131, TMEM131L, TMEM132A, TMEM140, TMEM145, TMEM150A, TMEM164, TMEM170A, TMEM170B, TMEM175, TMEM182, TMEM184A, TMEM187, TMEM201, TMEM209, TMEM237, TMEM240, TMEM254, TMEM260, TMEM266, TMEM268, TMEM38A, TMEM39A, TMEM41B, TMEM51, TMEM52, TMEM63A, TMEM63C, TMEM68, TMEM94, TMOD2, TMPO, TMPRSS5, TMT1A, TMUB2, TNFRSF19, TNK2, TNRC18, TNRC6A, TNRC6B, TNRC6C, TOB1, TOB2, TOGARAM1, TOR1AIP1, TP53INP1, TPCN1, TPCN2, TPP1, TPPP, TPRG1L, TPX2, TRAF3IP2, TRAIP, TRAPPC11, TRAPPC13, TRAPPC9, TRIB1, TRIM13, TRIM23, TRIM25, TRIM32, TRIM45, TRIM56, TRIM6, TRIM63, TRIM65, TRIM66, TRIM68, TRIM7, TRIP4, TRIQK, TRMT10B, TRMT1L, TRMT44, TRO, TRPV1, TRUB1, TSC1, TSC2, TSC22D1, TSC22D3, TSHZ1, TSLIG2, TSPAN8, TSPOAP1, TSPYL1, TTC17, TTC21B, TTC28, TTC31, TTC32, TTC9C, TTF1, TTLL3, TUBE1, TUBGCP3, TUBGCP6, TXK, TXLNB, TXNDC16, TXNRD3, TYK2, UACA, UBA7, UBALD2, UBAP1L, UBE2D1, UBE2H, UBE4A, UBE4B, UBFD1, UBR4, UBTF, UBXN11, UBXN7, UCKL1, UCP3, UGT3A1, UHRF2, ULK1, UNC13B, UNC45B, UNC79, UNKL, UPF2, UPF3A, UPK3B, USP18, USP19, USP30, USP40, USP49, USP6, UTP14C, UVSSA, VAC14, VAMP2, VANGL2, VDAC3, VEGFD, VEZF1, VIPAS39, VMAC, VPS11, VPS26B, VPS33A, VPS35, VSIG10, VSIG2, WASHC2C, WASHC5, WBP1, WBP1L, WDCP, WDHD1, WDR11, WDR24, WDR35, WDR47, WDR48, WDR59, WDR81, WDR89, WDR90, WDR91, WDSUB1, WFIKKN1, WFIKKN2, WFS1, WLS, WNK2, WNT4, WNT5A, WNT5B, XK, XKR8, XYLT2, YAP1, YBX2, YIPF5, YPEL2, YPEL3, ZBED8, ZBTB1, ZBTB14, ZBTB18, ZBTB25, ZBTB3, ZBTB37, ZBTB38, ZBTB4, ZBTB40, ZBTB41, ZBTB48, ZBTB5, ZBTB6, ZC2HC1A, ZC3H6, ZCCHC24, ZCCHC4, ZDBF2, ZDHHC11B, ZDHHC24, ZER1, ZFAND4, ZFHX4, ZFP1, ZFP14, ZFP2, ZFP3, ZFP30, ZFP41, ZFP64, ZFP90, ZFYVE1, ZFYVE26, ZIC4, ZKSCAN3, ZKSCAN5, ZKSCAN7, ZMAT1, ZMYM1, ZMYM3, ZMYND10, ZMYND8, ZNF100, ZNF101, ZNF107, ZNF132, ZNF133, ZNF138, ZNF14, ZNF148, ZNF160, ZNF174, ZNF175, ZNF18, ZNF182, ZNF184, ZNF195, ZNF200, ZNF212, ZNF213, ZNF214, ZNF233, ZNF234, ZNF25, ZNF250, ZNF251, ZNF253, ZNF254, ZNF260, ZNF264, ZNF273, ZNF277, ZNF282, ZNF285, ZNF292, ZNF30, ZNF318, ZNF333, ZNF33A, ZNF33B, ZNF341, ZNF345, ZNF346, ZNF354C, ZNF362, ZNF37A, ZNF383, ZNF384, ZNF385C, ZNF385D, ZNF395, ZNF41, ZNF410, ZNF418, ZNF419, ZNF420, ZNF423, ZNF425, ZNF429, ZNF43, ZNF430, ZNF432, ZNF436, ZNF44, ZNF441, ZNF443, ZNF445, ZNF449, ZNF451, ZNF461, ZNF48, ZNF491, ZNF493, ZNF501, ZNF510, ZNF518A, ZNF519, ZNF521, ZNF526, ZNF527, ZNF528, ZNF546, ZNF547, ZNF554, ZNF555, ZNF558, ZNF566, ZNF570, ZNF571, ZNF573, ZNF577, ZNF585A, ZNF585B, ZNF587B, ZNF594, ZNF595, ZNF599, ZNF605, ZNF615, ZNF616, ZNF618, ZNF619, ZNF620, ZNF623, ZNF626, ZNF629, ZNF646, ZNF652, ZNF658, ZNF671, ZNF678, ZNF687, ZNF700, ZNF701, ZNF703, ZNF704, ZNF708, ZNF711, ZNF713, ZNF717, ZNF721, ZNF736, ZNF737, ZNF74, ZNF740, ZNF75A, ZNF75D, ZNF76, ZNF766, ZNF77, ZNF780A, ZNF780B, ZNF784, ZNF789, ZNF790, ZNF791, ZNF792, ZNF799, ZNF808, ZNF823, ZNF835, ZNF839, ZNF84, ZNF862, ZNF891, ZNF91, ZNF93, ZNRF1, ZSCAN18, ZSCAN2, ZSCAN26, ZSWIM1, ZSWIM3, ZSWIM5, ZSWIM9, ZXDA, ZYG11B
Column: 44319_2024_299_MOESM4_ESM.xlsx-Dataset_EV2-DOWN_DEGs

Paper: PMC11624283 (part 2 of 4)
